Paper: PMC11428813
Source: Rummagene, which extracts columns of genes from supplementary tables. Genes are given as human symbols even where the study used another organism, and not in the table's order.

Column: biology-13-00682.nxml-Table_1-DNMTs
Genes (5): DNMT1 DNMT3B DNMT3L TRDMT1 DNMT3A
